Paper: PMC9124361
Gene lists read by software from the paper's tables and supplementary files (Rummagene). Names were converted to human gene symbols, whatever the organism studied; row order is not kept.

Column: v1.xml-Table_2-Gene
Genes (8): BAIAP2, CNTN5, DCC, KSR2, NBAS, PHF21B, PPP2R2B, RTN4

Column: v1.xml-Table_4-Gene
Genes (11): BAIAP2, CNTN5, CTNND2, DCC, KSR2, NBAS, PHF21B, PPP2R2B, ROBO2, RTN4, SGCZ
